Source: Rummagene, which extracts columns of genes from supplementary tables. Genes are given as human symbols even where the study used another organism, and not in the table's order.

Genes (5): CCL5, CCND1, IL6, MMP9, VEGFA
Column: sj-xls-2-tct-10.1177_15330338211038492.xls-Figure_S2-Unnamed_0
Caption: sj-xls-2-tct-10.1177_15330338211038492 - Supplemental material for NANOG Promotes Cell Proliferation, Invasion, and Stemness via IL-6/STAT3 Signaling in Esophageal Squamous Carcinoma  Click here for additional data file

Paper: PMC8723181
